Source: Rummagene, which extracts columns of genes from supplementary tables. Genes are given as human symbols even where the study used another organism, and not in the table's order.

Genes (15): GLMN, HEATR5B, NFKB1, IL1R1, RORC, IRF4, ITGB8, TNFSF4, STMN3, IL6R, IL2RA, ATP9A, RORA, ZBTB38, HS3ST4
Column: DataSheet1.xlsx-Table_S11-Unnamed_3

Genes (55): IL15RA, BLTP1, HECTD4, PFKFB3, SLC9A4, IL1R1, ATP9A, BRAP, NFKBIA, NAA25, RTEL1, IL18RAP, EIF2AK2, RPH3A, RORC, TGFBR3, MANBA, FOSL2, ITGB8, ADAD1, RORA, PTPN11, IL18R1, EMSY, P4HA2, SLC2A4RG, IL2, THAP12, IRF4, STRN, ACAD10, GFI1, HEATR5B, IL33R, IL6R, NFKB1, RASA2, IL2RA, ZBTB46, STMN3, ARFRP1, ZBTB38, TRAFD1, IL21, SH2B3, ATXN2, RPAP2, RPL6, HS3ST4, GLMN, BRDT, TNFSF4, IL3, NFATC2, SLC9A2
Column: DataSheet1.xlsx-Table_S14-Unnamed_5

Genes (39): ADAD1, NFKB1, ACAD10, RTF1, STMN3, RPL6, NDUFAF1, NSD1, ARFRP1, KRT24, OIP5, IL2, RTEL1, MANBA, SMARCE1, SH2B3, NUSAP1, LMAN2, SLC2A4RG, MXD3, FOSL2, EMSY, PTPN11, EBF1, TRAFD1, LTK, ITPKA, BRAP, KRT222, CHP1, ZBTB46, NAA25, RNF145, CCR7, ATXN2, IL21, FGFR4, BLTP1, HECTD4
Column: DataSheet1.xlsx-Table_S15-Unnamed_5

Genes (57): SLC9A2, EMSY, IL3, HECTD4, NFKBIA, BRAP, P4HA2, TNFSF4, RPAP2, EBF1, TGFBR3, IL12B, PTPN11, ADAD1, THAP12, RGS14, UBLCP1, ATXN2, MAPKAPK5, KRT24, RORA, ZBTB46, IL33R, RPL6, MXD3, SMARCE1, SH2B3, SLC9A4, GLMN, ACAD10, ARFRP1, RAB24, RPH3A, IL21, IL2, NAA25, TNFRSF6B, RNF145, C2CD4D, KRT222, LMAN2, ZGPAT, PRELID1, IL18RAP, BLTP1, NSD1, LIME1, FOSL2, RORC, ALDH2, RTEL1, ABHD16B, TRAFD1, IL18R1, CSF2, STMN3, SLC2A4RG
Column: DataSheet1.xlsx-Table_S16-Supplementary_Table_S16_The_mapping_gene_between_IBD_and_Conjunctivitis

Genes (59): ZBTB46, IL33R, ITGB8, ADAD1, LIME1, P4HA2, PFKFB3, RTEL1, ATXN2, IL18RAP, THAP12, GLMN, NFKB1, RPH3A, IRF4, IL3, IL2, TRAFD1, SH2B3, RPAP2, SLC2A4RG, ARFRP1, NFKBIA, RASA2, CSF2, ZGPAT, ZBTB38, RORC, MAPKAPK5, STMN3, ACAD10, TGFBR3, TNFSF4, HECTD4, MANBA, EMSY, C2CD4D, IL21, ABHD16B, SLC9A2, ALDH2, HEATR5B, HS3ST4, EIF2AK2, IL6R, BLTP1, BRAP, TNFRSF6B, FOSL2, RPL6, PTPN11, IL2RA, BRDT, RORA, STRN, NAA25, IL18R1, SLC9A4, IL1R1
Column: DataSheet1.xlsx-Table_S17-Supplementary_Table_S17_The_mapping_gene_between_CD_and_Conjunctivitis

Genes (48): NDUFAF1, NAA25, KRT222, RGS14, ZBTB46, IL2, IL12B, BRAP, NFKB1, HECTD4, SMARCE1, RTF1, STMN3, EBF1, ADAD1, CHP1, MANBA, RAB24, FOSL2, TRAFD1, ARFRP1, RTEL1, ATXN2, IL21, OIP5, LMAN2, ZGPAT, UBLCP1, TNFRSF6B, RPL6, PTPN11, EMSY, ACAD10, NSD1, SLC2A4RG, RNF145, ABHD16B, PRELID1, SH2B3, ALDH2, MAPKAPK5, KRT24, ITPKA, LIME1, BLTP1, NUSAP1, LTK, MXD3
Column: DataSheet1.xlsx-Table_S18-Supplementary_Table_S18_The_mapping_gene_between_UC_and_Conjunctivitis

Genes (53): HR, CUL1, IMPG2, APEH, TSPAN14, HORMAD1, ZFP36L1, KPNA7, SNAPC4, IL10, FOXP1, PRDM1, ZPBP2, PTPN2, CCNY, SMAD3, CDC37, OTUD3, NOD2, BACH2, RGS14, CCL7, EDN3, ITGA4, GPR35, ZMIZ1, SBNO2, ATG16L1, RMI2, ZNF365, LPP, IRF6, TNFSF15, IL23R, DENND1B, STAT3, OSMR, FCGR2A, PUS10, IL1R2, CAMK2A, SLC22A5, RORC, INAVA, HORMAD2, KIF9, JAK2, PLCG2, UBE2L3, HECTD4, GALC, CDKAL1, NDFIP1
Column: DataSheet1.xlsx-Table_S19-Unnamed_3

Genes (51): UBE2L3, GCKR, ZBTB38, CDKAL1, SPATC1, IL10, CD244, NDFIP1, LPP, CDH13, TYK2, PTPN22, PRDM1, NOD2, SP140, RSPO3, RMI2, FUT2, TSPAN14, ITGA4, LACC1, INAVA, JAK2, ATG16L1, IL2RA, DNAJC27, IRGM, SBNO2, ZPBP2, GALC, CREM, ZMIZ1, ZFP36L1, ADAM15, MMP9, TNFSF15, STAT3, DENND1B, ZNF365, CCL7, SMAD3, PUS10, BACH2, IFNGR2, SLC39A8, PLAU, CARD9, LTBR, PTPN2, BSN, KSR1
Column: DataSheet1.xlsx-Table_S20-Unnamed_3

Paper: PMC11408187
